Gene lists read by software from the paper's tables and supplementary files (Rummagene). Names were converted to human gene symbols, whatever the organism studied; row order is not kept.

Genes (6): COL1A1, ITGAV, ITGAX, GAPDH, COL3A1, FN1
Column: Table_2.docx-0-Gene
Caption: Time PCR System using the Taqman Universal Mastermix (Thermo Fisher) with Assays-on-Demand primers (see **Supplementary Table 2**)  Click here for additional data file

Genes (88): SOX4, PLEC, MDM4, ITPRIPL2, DDX17, NHSL3, TFRC, MRC2, NLGN2, FLNA, H6PD, R3HDM2, DENND4B, TNRC18, CBX5, NOTCH3, ABCA2, RRBP1, MAN2C1, ITPR3, CELSR2, PIEZO1, COL4A2, PHKA2, BBS1, LAMA5, ZNF621, MAPK8IP3, CRAMP1, NID2, PLCG1, PTPRF, LAMB2, PAN2, IRS2, AGRN, CPNE7, CEP170B, NCOR2, ZNF445, EEF2K, CEP250, COL14A1, MTCL2, CILP2, OBSL1, ARPIN, FLNC, MARK4, RAI1, MELTF, SDK2, PKD1, PTPRU, SPTBN2, PFAS, SCAF1, SDC3, GNL3L, EPAS1, NBEAL2, COL4A1, HSPG2, LARP4B, COL6A1, SERPINF1, PNMA2, FOXK1, COL6A2, ATF7, PTPRS, COL3A1, ACADVL, ARHGEF17, C11orf96, EPPK1, ADAMTS1, LTBP4, TUBGCP6, TNS3, PLXND1, ANKRD11, BAHCC1, COL18A1, IRF2BPL, DOCK6, NUP210, NISCH
Column: Table_11.xlsx-Table_S11-Id
Caption: Differentially expressed genes (upregulated) in HEK293 cells exposed to P-STS conditioned media using RNA sequencing analysis  Click here for additional data file

Genes (264): NSRP1, INTS6L, PPIG, MCTP2, C1QTNF3, ZBTB20, PDIA3, SYN1, TCERG1, RPL14, RBBP6, SOD1, CHD1, NENF, SNRPD2, FKBP11, DLX6, PRPF38B, PLPP2, GOLGA8A, FKBP3, GNAS, THOC1, PTBP2, KRT18, CRHBP, GSTP1, MTRFR, HOXB3, PTOV1, RBM25, NEMF, DDX56, C3orf62, HNRNPU, ANKHD1, TXNIP, MDM4, MPHOSPH10, PSMB2, TPR, MPHOSPH8, DYRK4, SRSF11, CFAP74, RTRAF, GKAP1, PARP6, PNN, ADSS1, PELP1, TAOK3, CCDC34, UBB, LUC7L, NME1, PTMA, PRR36, LOC728392, SF3B4, DNAJC1, NLRP1, GNB3, CHMP2A, TRA2A, NPIPB3, BOD1L1, ECH1, SCAF4, SSU72, CIROZ, MTOR, FXYD5, AURKB, CDK11B, HDDC2, ARRDC4, PHIP, DDX55, SFPQ, CCT3, TOP6BL, ANAPC15, RAPGEFL1, PPIL3, ZNF638, TNRC6B, RPS26, ATP5MC2, LCAT, POU2AF3, PA2G4, ATP13A1, ATRX, ATP5PD, UPF2, ANKRD12, RPL11, TSPY2, SH3BGRL3, SNRPC, DNAJC2, RTBDN, SHISA2, RGL3, SCX, YPEL3, SEPTIN1, CCDC88A, ZMYND8, TRIT1, ODR4, HSP90AB1, PTPN18, CLEC2D, TBCA, CSAD, TSPYL2, CSPP1, IGSF9B, SARNP, KRTCAP2, AUP1, WDR83OS, ZCRB1, CCAR1, IK, YAF2, ANKRD36C, RBM41, KLF10, CHD7, ZNF692, CCDC14, NDUFB11, SRSF4, RACK1, TRMT9B, RPL19, SRRT, TXN, PDZRN3, NACA, SFSWAP, TSHZ2, GSDMB, EIF4EBP1, TMEM176A, CENPT, CARM1, ZNF292, UPF3B, CCDC18, KCNC3, AP3B2, NDUFS5, RPL35, NUCB2, DNALI1, ACADVL, SRM, PSMA3, ISYNA1, CEP290, STIP1, TPX2, RPL4, CENATAC, YBX2, RINL, THYN1, GPI, NDUFB10, TRAF3IP2, PTTG1, RPS4X, ANKRD36, EXOSC10, COX6B1, WFDC2, ANKRD26, SLC25A34, ANAPC7, PNISR, SLTM, LARP7, SYCP2, SYT7, ASIC3, GAPDH, GPS2, NEB, ZNF337, TECR, ATM, FAU, CPNE1, RPS2, PAF1, PTRH2, MSANTD2, NOP2, CENPE, CWF19L2, CFAP91, THOC2, CEP164, PCM1, RPS24, SNRPA, MNS1, AKAP9, PRPF40B, PLEKHG4B, EXOSC9, CEP95, RPS6, MTIF3, ATF4, DYNLRB1, HAUS8, CPSF3, RPS11, WDR27, CAPNS1, RPL23, FBL, MEAK7, EPCAM, NSG2, SCG2, GPR173, CLASRP, ZC3H13, LRRIQ1, CIRSR, GATAD1, PTPN6, NKTR, FMNL1, ANKRD11, LUC7L3, MIX23, ESF1, MPHOSPH6, RPL29, PTMS, NPIPB15, ENO3, ZRSR2, RPL6, DNM1, CELF4, TNFRSF1A, EIF5B, HSPB1, ATN1, COX7B, AOC1, ARPC3, BRD8, KMT2E, TAF6, UBC
Column: Table_8.xlsx-Table_S8-Id
Caption: Differentially expressed genes (upregulated) in P-STS cells using RNA sequencing analysis  Click here for additional data file

Genes (366): HNRNPA1, RCN1, SF3B5, SURF2, RPS25, ATP6V1G1, CNIH4, NUPR1, C15orf61, HMGB2, RPL14, POLR1D, STOM, FTH1, RPL8, NDUFA11, CPE, EEF1A1, NDUFB7, RPS27L, VIM, UBALD2, BCKDHA, TYMS, MXRA7, SARAF, ANP32B, HMGN2, PHGDH, SAP18, PRSS23, TMA7, C12orf57, PSME1, JPT1, PSMA6, NACA, TAF10, TBCB, TMT1A, BABAM1, BTF3, NAA38, EIF2S3, CDKN2A, MIMS2, PRELID1, RPL18A, RACK1, SURF1, RMI2, YBX1, RPL23A, BTG1, RPS8, PITX1, ZNF358, B3GALT6, LTAP1, PTTG1IP, BIRC5, RPL27, PPIB, TMEM106C, RPL18, TSPAN3, PSAP, RPS13, TAGLN2, JUNB, HOXD13, PLP2, ARL6IP6, HAUS4, NDUFAF8, RPL6, HLA-A, NOP53, OPTN, PDIA4, PLSCR1, CD164, RPS3A, PSAT1, TRIAP1, MRPL18, NFKB2, RPL38, METTL9, ATP5MC2, RPSA, RPS24, FTL, LGALS3BP, GABARAP, RPL23, TRIR, PPIL1, H3-3B, RPS20, LAPTM4A, TTC19, PSPH, RPL35A, CAMLG, NFU1, EIF3F, UBE2M, RPL37A, CKAP4, DTYMK, BASP1, RPL15, PCBD1, SERPINH1, SNRPD2, MRPL54, CALR, CDT1, NANS, YARS1, RPL35, HEBP2, RPL10A, HELZ2, APOC1, ATP5PD, RPL37, ERH, RWDD1, RPL34, KLF10, BBC3, SDCBP, MTHFD2, CEBPB, LAMTOR5, ULBP1, ATP5MK, ACP1, RPL26, RPL29, RPS27, EEF1G, PCNA, IKBIP, JUND, ZNF787, DGCR6L, PPP1CA, HMGB3, RAC1, TMEM14C, CCNB1, STC2, DTX3L, TMEM258, FAS, TFDP1, PNRC1, TMEM98, PCOLCE2, RPLP1, ZNHIT1, ITM2B, PPP1R14B, RPS4X, BTG2, RPL5, MRPL52, SUMF2, TMBIM4, RPS6, NRARP, NFKBIA, EIF4B, RPL7, PTOV1, PTP4A2, ASS1, EEF2, SUMO2, TRAPPC5, SESN1, RANBP1, RPL36, RPLP2, H1-10, PTDSS2, NKX2-5, MAZ, PSMA7, ENSA, OST4, HMG20B, NDUFS6, RPN1, IFITM1, SPCS2, IGFBP2, PRDX2, TMEM230, TPD52L1, CDKN1A, PCK2, MAF1, CAMTA1, KRT18, RPS16, ATF4, PSME2, PTMS, TXNDC5, ECI1, POP7, ASF1B, SUPT4H1, IGBP1, RPL27A, BAX, NELL2, AMBN, IAH1, TMOD1, ERGIC3, PFDN5, HMGB1, RPS3, YPEL3, TPT1, EEF1B2, BCL7C, HLA-C, RPL41, NDUFB9, BEX4, RPL9, RER1, MRPL57, SDC4, UQCR10, SLC41A3, RPL31, STAT1, COX4I1, LAPTM4B, ATP5MF, RPL21, H2AX, SLC44A1, RPL7A, EIF3H, HSPB1, RPL11, EMP3, UBE2T, RAN, MPST, GSTK1, NDUFV2, TNNT1, TP53, RPL13, RPLP0, PHB2, SEC11A, MAP2K2, RPS2, H1-0, BUD31, CREG1, OLA1, RPL32, RPL19, PGRMC1, NAP1L1, BEX3, GNG4, PTMA, RPS23, GLRX3, HIGD2A, MACROH2A2, TRMT112, CENPV, GGH, CCDC71L, FIBP, SCCPDH, ASNS, TMEM165, DRAM2, EIF1, GLRX5, RPL12, RPL24, NSA2, TCEAL1, DEPP1, ATP5F1D, MSX1, RPS15A, RSL24D1, TXNIP, PET100, RNASET2, RPL3, ATRAID, LAP3, PGLS, PCLAF, COX7A2L, EEF1A2, RPS19, NDUFB10, SHMT2, HLA-B, ATP5MG, NOB1, HMGN1, TMSB4X, MYL12A, RPL4, RPS26, VPS51, CCNB1IP1, LARP6, PMAIP1, STXBP2, TNIP1, RPS21, NT5C3B, RPS5, CSRP2, GID8, RPS7, UBA52, RPS29, SNX3, ISCU, RPS12, UBB, ST13, YBX3, CRTAP, EIF4EBP1, RPL13A, PSMC3, RPL30, STMP1, TMSB10, ATP5PO, GRHPR, FIS1, NOA1, DYNLT1, UQCRH, ARRDC4, LSM7, RPS11, TMBIM6, CKS2, TXNDC12, PPA1, PINK1, PGD
Column: Table_10.xlsx-Table_S10-Id
Caption: Differentially expressed genes (upregulated) in HEK293 cells exposed to KRJ-I conditioned media using RNA sequencing analysis  Click here for additional data file

Genes (263): NFKB2, PPP2R5B, TNFAIP2, VPS51, NFKBIE, ARHGAP45, ABCG1, APOBEC3B, CORO1B, TMEM119, TYK2, PISD, JUNB, RMDN2, HNRNPLL, SGSM2, LHFPL2, CCDC124, DUSP15, DNAJC5B, AGFG2, IER5, RABAC1, DUSP5, ITGB7, TSPAN33, KRT7, CCDC28B, KCNN4, CACNA1A, NOD2, IL4I1, SH3BP5, GDF15, FBXO10, COX17, TIAM2, PSMB10, GLUL, GADD45B, RAB37, SLC25A19, ISCU, SEMA7A, HLA-DPB1, CNN2, ACP5, IDH2, CCL22, LRWD1, ZBTB17, BID, MELTF, CFLAR, STAG3, TP73, GPR132, RELT, FSTL3, SASH3, SHFL, SH2B1, PACS1, CPNE2, S1PR2, PIGR, GRAMD1B, INPP1, DRAM1, LSP1, PACSIN1, DUSP2, SFI1, TUBB2A, ITGAL, RHBDL3, EFHD2, ACKR3, IL2RA, LIMA1, ENDOD1, EBI3, MYRF, LIMK1, BAIAP2L1, IRF2BPL, HDGFL2, LCK, CBR1, TUBB2B, TMUB1, NIBAN3, RPS6KA1, FCHO1, PARVG, ST3GAL2, CD72, FCRL4, ARHGAP9, SAMD10, MAPKAPK2, ARFRP1, OAS1, TRABD, CLIP4, SP140, EHBP1L1, CD38, FCRL2, NCF1, PNPLA6, MIIP, ENO2, ACAP1, CRIP1, PPP1R9B, DBNL, BSG, ATP13A2, P2RX5, GYPC, CTSB, H1-0, MPC1, ADM, THOP1, TRAF1, SIRPA, ANKRD33B, EHD1, REC8, COL9A2, SRGN, RASSF4, ELL3, NTRK2, GNA15, NSUN5, ARHGEF2, ORAI2, MYL6B, UNC13B, SV2B, CXCR5, ADAP1, SLC12A4, PIK3CD, CTSA, CTSZ, ALKBH7, CIITA, GRN, EIF4ENIF1, AIP, NUDT22, PLEKHO1, SERF2, ELOF1, SYNGR2, RINL, ATF5, GRINA, FCMR, BHLHE40, HLA-B, SH3BP1, ACTA2, CHD3, SH2B2, LY75, FGR, GRB2, ABCB1, PTGIR, GBP4, LGALS9, SIT1, PARP10, SRC, BLVRA, DENND6B, GRAP, TMEM132A, SIPA1, FGF11, DAP, PTAFR, TFEB, PLEKHJ1, TMEM230, ZGPAT, SMIM14, ICAM1, SMG6, BCKDHA, SRI, MAP4K1, BASP1, SNN, CD79A, ZDHHC18, PDE7A, IZUMO4, GBE1, SEPTIN9, CCR7, CCDC106, ADGRG5, GRHPR, NDUFA2, SLC45A3, CYB5R2, CPNE5, NUCB1, WARS1, SPIB, QPRT, CD82, EXOSC4, RGS16, TRIP10, SLC2A5, CYBA, FCER2, GALM, ITGAX, GMIP, PNOC, MGLL, CR2, NAPSA, SMIM3, RNF207, TNFRSF8, ZNRF1, CASP7, A4GALT, NAGK, CR1, TYMP, HVCN1, ACADVL, VPREB3, ABTB2, CCL17, SLC25A39, NEDD8, PKM, ANXA6, TNK2, PNKD, APOL3, ACSL1, USP18, HIC1, ECE1, HLA-C, JAKMIP1, ZNF358, PRDX5, APOBEC3G, DRAP1, DDIT4
Column: Table_6.xlsx-Table_S6-Id
Caption: Differentially expressed genes (upregulated) in KRJ-I cells using RNA sequencing analysis  Click here for additional data file

Genes (542): RRP12, WDR26, CHD4, EIF4G1, SF3B1, SMAD5, SAMD4A, GANAB, KLF12, BOD1L1, MLXIP, SH3PXD2A, GREB1L, CACHD1, JAG1, QSER1, MTCL2, MYH9, NCR3LG1, SMARCC2, GLI3, ANKRD11, AFDN, PLXNA3, PDCD11, PER1, NAA15, TULP4, ATXN1L, RUSC2, ZNF721, SUGP2, ZNF106, MAP3K6, ADAT2, RAPGEF2, BICRA, SLC38A1, PNN, DMTF1, AKAP13, MIA3, CLTC, PSME4, VPS13A, PNISR, KDM3B, MBNL1, FMNL2, PLEC, CAND1, CHD7, HIPK2, SON, CHD3, BRD4, GOLGA3, POGZ, ARID1A, RRP1B, LAMC1, ABCA2, ESPL1, MED23, URB1, PRP4K, VPS13B, HEG1, GOLGB1, RREB1, ZYG11A, JMJD1C, TMEM178B, MAPKBP1, KIF1B, SRRT, RLIM, NOLC1, PAXBP1, PHF3, THOC2, DICER1, AGAP1, NUP214, COL4A1, ZFX, NR6A1, MAP1B, DCAF1, SMG1, ADGRL1, CLASP2, ATRX, GOPC, PIEZO1, ZKSCAN1, UHMK1, CLASP1, NISCH, NOTCH2, PRMT2IP, MON2, FUBP1, DNMT3A, MCC, GCN1, NIN, SLC4A7, MARS2, GOLGA4, ZNF335, AP5B1, GBF1, CHD9, TUBGCP4, POLQ, ZNF275, CAD, TRIM33, MED13L, GPATCH4, DCP1A, DDX3X, RHOT2, ICE1, GOLGA8A, MECOM, BAZ1B, VCAN, CCND2, MYO10, NFAT5, HCFC1, GIGYF1, ARHGAP21, KIF20B, ERBIN, SNAPC4, PLXNA2, ATXN2L, EIF5B, KHDC4, CCNL2, INSR, SEC24A, ZNF445, RBM26, DDX46, AFF4, ITPR2, AMER1, LRRC58, RPRD2, UBR5, BMS1, ZFHX4, IBTK, NEURL4, XPO4, MICAL3, SF3B3, FASN, CPNE7, USP7, URB2, PLAGL2, APC, IQSEC1, RECQL5, NOTCH1, ROCK2, CABIN1, ARFGEF3, MCM3AP, KCTD12, STIL, NF1, NFRKB, SPEN, NCOA3, NBEAL2, CHD6, RNMT, GPATCH8, AMOTL1, ZZEF1, ACLY, ATP2A2, OTUD4, RICTOR, GIGYF2, RRBP1, SUPT6H, WNK1, PRRC2B, DOCK5, YLPM1, ZNF587, TSC1, ATF7IP, ADAMTS1, CDC42BPA, NDOR1, LMTK2, ASH1L, ATXN2, CAMSAP2, EPG5, ZNF142, UBA1, TAOK2, PROSER1, COL27A1, ACIN1, LRBA, ENAH, FBXL18, PPARGC1B, CREBBP, PRRC2C, HSP90AB1, ATP2B1, MYH10, SETD1A, DNAJC2, CHD8, MED1, HOOK3, PGGHG, PTPN14, TRAK1, PUM1, CSNK1G1, WDR33, SRGAP2, MED13, CBL, CREB5, ODF2, XPO5, PALS1, TNIK, MED12, SCAF4, PLCG1, ZNF621, TUB, SRRM2, DNMT1, ZC3H13, VCP, PRDM10, NLGN2, LARP1, YEATS2, SRRM1, MARCHF6, JMY, SLC6A6, RPTOR, DYRK1A, NUP98, HELZ, UBAP2L, SPTBN2, NEFM, CCDC88C, PRR14L, DDX11, TNRC6A, ASXL1, ATN1, NIPBL, EPPK1, CHD2, PCNX3, TNRC18, SPAG9, MAST2, UBN1, BPTF, GON4L, RIMOC1, CRAMP1, TMEM214, EYA3, TANC2, CCDC14, LRP6, COL14A1, SRPK1, GTF3C1, CHD1, USF3, PLXNA1, ANKRD52, TTLL4, GNL3L, PTCD3, NFATC4, USP34, ZHX3, ABL2, ATG2B, MTX3, DSP, MYSM1, RBBP6, ZMIZ2, FN1, ATP2B4, BEND4, PTPN23, LAMA5, IGF1R, UBN2, NT5DC3, LONRF2, NUMA1, ADNP, SLIT2, ARHGEF11, SPTAN1, LIFR, TRIO, DIDO1, EIF3A, PTPRS, TFRC, LATS1, NUP205, ARID1B, RBM33, POP1, MAP4, NEO1, RBM6, EIF4G3, ZBTB40, PTPRF, NUP188, CCNT2, FOXJ3, RPAP1, PKD1, ZNF711, PITPNM2, ATP11A, AP1G1, OGT, RBM25, FIGN, ZNF692, TPR, TNPO2, DDX21, DDX17, TASOR2, PCNT, POM121, SRCAP, USP24, MEGF8, CDK6, STARD9, SLC9A1, ZMIZ1, BTAF1, CNOT12, SNRNP200, FYCO1, RNF169, SMCR8, CREBZF, RFX7, CHML, SETD2, CELF1, MINK1, CKAP5, TEAD1, SH3BP4, MED14, TLN1, ROBO1, BRD10, NOP2, PDS5A, TUBGCP6, DDHD1, TBC1D4, ZMYM2, DOCK3, BAZ2A, ZNF845, NOL6, NKTR, ZNF562, ERC1, FAM193B, U2SURP, NSD1, TCOF1, MDN1, HTT, DOT1L, SP1, DIAPH1, SZT2, WDR36, POLR1B, KMT2D, MAPK8IP3, SUPT5H, SEC23IP, NUFIP2, AFF1, SPTBN1, KPNA6, PPRC1, IQGAP3, POLR2A, CEP250, NOM1, ZNF318, BRWD1, KDM5A, TNFRSF10D, SMC1A, RAI1, WRN, NCOR2, HERC1, POU2F1, ZDBF2, ATF7, SYMPK, KMT2B, POM121C, NAA25, RIF1, HEATR5B, SNTB2, YTHDC2, CDK12, AASS, PPP1R12B, KLHL17, MDM4, SMG7, TSR1, PHC3, SBNO1, GK5, KMT2E, FOXJ2, DDB1, TRPS1, CCAR1, FOXK1, OTUD3, NFIA, DOCK7, ZNF37A, SETD5, HERC2, ONECUT2, ATM, MYBBP1A, PSD3, MKLN1, POLR1A, PELP1, TLE3, NCOA6, CBX5, SEC16A, QTRT2, EFTUD2, UBE2O, BBX, SREK1, PEG10, NUP155, TICRR, USP36, ANKRD17, RBM20, AGO1, MTOR, FLNB, HK2, SAMD4B, FRYL, KDM5C, KAT6A, AKAP12, WIPF2, MAVS, SIK3, ANAPC1, ELK4, PLEKHG2, WDR90, LUC7L3, UTP20, SETD1B, GEMIN5, COL4A2, TOP2B, PEAK1, ITPR1, ASXL2, CILP2, PTBP2, CELSR1, PFAS, ASPM, CEP170B, POLE, DIP2B, EEA1, BCL9, ZNF609, MRTFB, SDK2, RC3H1, WNK2, TCERG1, TSPYL2, INTS1, CELSR2, HECTD1, EP300, LUZP1, HSPG2, FLNA, SRSF11, PRPF39, UGGT1, RBM15, RANBP2
Column: Table_9.xlsx-Table_S9-Id
Caption: Differentially expressed genes (downregulated) in HEK293 cells exposed to KRJ-I conditioned media using RNA sequencing analysis  Click here for additional data file

Genes (78): PAIP2, ERH, RPS15A, SEC11C, MRPL15, XRCC6, JPT1, COX6B1, NDUFS5, STMN1, TSPAN3, CLTA, PCNA, TPT1, ATP1B3, UBB, EEF1B2, SKP1, DNAJA1, PLP2, SBDS, GTF3C6, CCT5, BTF3, RTRAF, NANS, SCFD1, ILF2, POP7, ALG5, HMGB3, PSMG1, GLA, PSMA6, SOD1, PSMC3, ATF4, CALR, PTTG1IP, ANXA2, OST4, TXNDC12, ASF1B, CKS2, PRDX1, ARPC3, KRTCAP2, FAIM, MRPS6, ATP6V1G1, POMP, CNIH4, CD44, PSMA4, CACYBP, DYNLL1, PDCD5, RPS27L, PRDX4, HSP90AA1, UQCRH, SNRPC, PPT1, CALM2, DBI, UCHL1, UQCR10, CCT7, AUP1, RPL36AL, PTGES3, AHSA1, KPNA2, RPN1, MPDU1, RAN, TXN, COX7B
Column: Table_12.xlsx-Table_S12-Id
Caption: the RNA sequencing data have been included as supplementary tables ( Supplementary Tables 5– **12**)  Differentially expressed genes (upregulated) in HEK293 cells exposed to P-STS conditioned media using RNA sequencing analysis  Click here for additional data file

Genes (287): SOX4, SLC1A4, MAD2L1, KLHL36, CNKSR3, MICALL1, GAREM2, MBOAT2, CANT1, G3BP2, RAB39A, NHLRC2, LTAP1, CACFD1, DR1, PANK3, STAT1, WASF2, IBA57, FAM43A, PFKFB2, ILRUN, PCYT2, ID2, LETM1, SBF1, MFHAS1, SCD, ARL5B, RRAGD, ARPC5, SLC67A2, TUBB2A, GNS, LANCL1, TFRC, SELENOI, FANCC, OAZ1, PIGG, C1QL3, BTG2, SEC61A1, FNIP2, GPAM, AKAP12, HS2ST1, ITGB1, DNAJC5, GART, BRI3BP, MRPS16, HS1BP3, CYP51A1, CLDN7, SEPHS2, ABTB3, KIF26A, TBCD, MON1B, FHIP1B, SYT11, RANBP6, UNG, TP53INP1, CHTF8, GALNT1, CHMP7, FAM171B, NUDT1, ZNF417, LMNB2, SLC39A14, HNRNPA0, RC3H2, PHACTR1, LAMP2, DAPK1, APH1A, CCDC85C, SNX30, SYPL1, SACK1F, ASXL2, PIMREG, ID1, NSG1, NUP58, ZNF778, YTHDF3, SLC12A2, GLS, SRSF9, ZFP36L2, SMC1A, TSPYL1, RTL6, RCAN3, DHCR24, NCS1, STARD7, TMEM250, ASB1, DNER, CAMSAP1, TSPYL5, ADD2, BTBD3, USP22, YOD1, RAP1GAP2, RCBTB1, DPYSL2, LUC7L2, MGAT1, SMPD3, SH3BP5L, FEN1, KLF6, MTCL3, LAMP1, LDLR, CD2BP2, UAP1L1, TSPAN17, CDKN1B, CEP85, LSS, LRRC42, PCSK1, SNN, CSNK1A1, RAPGEF1, ZBTB5, ID3, TYW2, SURF4, TMEM200A, KLHL27, ADAT1, QSOX2, FLCN, CTDSP2, IGSF9B, EPB41, RAB29, TBC1D16, MSI2, DDX3X, TIMM17A, CDC50A, VAPB, PNMA8A, MAPKAPK2, METTL13, CBX6, ECT2, SP8, MGAT5, DPYSL3, ITGB3, RPS27A, SHPK, RIMS4, RRAGC, UNC119B, DYNLL2, PLEKHG4, DIRAS1, RAB31, TRAPPC10, CDK5R1, FBXO41, ARL10, PANX1, SORT1, SCRN1, GMPPB, TUBB2B, RAB11FIP4, TRIM37, CYTH1, ATP9A, LFNG, F11R, DUT, RAB14, NBPF1, GNA12, CRY1, DGKI, SIM1, TGOLN2, MAPK8IP2, ALKBH5, WDR1, CBX2, PSAP, OAT, RPS12, SORD, PLXNC1, MAPK14, B3GNT5, TMEM164, SLC35B2, PIGS, NUDT21, ORAI2, KEAP1, GTF3C4, EAF1, RASSF2, LPIN2, PRXL2A, LYNX1, CTNNB1, HACD2, GMCL1, GUCY2D, MAFG, ELP2, HSDL1, CTDSPL, MANEAL, SNX12, TBC1D2B, WDR4, GNB5, NUP133, NNT, BACH1, HNRNPF, ASPNAT, IRAK1, BICD2, RNASEH1, GCC1, MAFB, ARFGAP2, B4GALT5, CHRNB2, SMCR8, DGKD, ZC3H7B, CNP, RNF145, SLC25A25, TRIM25, HMGCR, ESYT1, CAB39, GNB4, GNA13, PIK3R3, PTPN1, ADAM9, UBN1, UBXN7, EXTL3, KIF3C, FAM168B, LBH, SLC9D1, ABHD2, YWHAQ, PNMA1, UBE3C, VPS26C, ARNT2, GPR107, EIF4B, EIF4H, BECN1, C14orf132, EPHA10, MUL1, TSC22D1, ENC1, FAM131A, MRPL49, RPS21, AVL9, UBE2QL1, KCTD16, DGCR2, ISCA2
Column: Table_7.xlsx-Table_S7-Id
Caption: Differentially expressed genes (downregulated) in P-STS cells using RNA sequencing analysis  Click here for additional data file

Genes (85): OGA, HMGCS1, QKI, ARL5B, DGKD, ASPM, ZFP36L2, CLIC4, DUSP11, CDK14, RO60, LYPD6B, QSER1, NIN, BUB1, SELL, FAM91A1, SLC39A10, ERP44, ZMYND11, CSE1L, ADD3, ZBTB38, HMMR, FGFR1, AHNAK, POLR2A, RB1, KIF21B, RAPGEF2, AKAP13, LAX1, TOP2A, GPATCH11, CKAP2, ARRDC3, ABCA2, STK17B, CENPE, ARL4C, TTK, LPIN1, CENPF, IDI1, PEG10, CKAP5, TREML2, ATP13A3, HMGCR, HS2ST1, IRAG2, TUG1, MSL3, LMNB1, VIM, NEMP1, ZNF518A, SLC44A1, NCAPG2, KIF11, ABLIM1, UBAP2L, ADA2, ALDH1L2, SETX, BARD1, TIPARP, BACH1, CCNA2, FUT7, IL6ST, E2F7, ACY3, PCGF5, ATP11A, GCGR, PICALM, TAOK1, RASA1, PLP2, F13A1, UFL1, KNL1, ST6GAL1, CKAP2L
Column: Table_5.xlsx-Table_S5-Id
Caption: expressed genes from the RNA sequencing data have been included as supplementary tables ( **Supplementary Tables 5–**)  Differentially expressed genes (downregulated) in KRJ-I cells using RNA sequencing analysis  Click here for additional data file

Paper: PMC7943728
